Source: Rummagene, which extracts columns of genes from supplementary tables. Genes are given as human symbols even where the study used another organism, and not in the table's order.

Genes (10): ASTN2 GNL3 FTO GLT8D1 CHST11 CAMK2B DOT1L TP63 NCOA3 IFRD1
Column: annrheumdis-2012-203114.nxml--Gene
Caption: **Table 3**  Summary of the genome-wide significant and suggestive SNPs for hip OA and their estimated heritabilityNCOA3GLT8D1GNL3ASTN2FILIP1;SENP6KLHDC5;PTHLHCHST11DOT1LIFRD1CAMK2BTP63FTOSUPT3H;CDC5L

Paper: PMC4251181
